Source: Rummagene, which extracts columns of genes from supplementary tables. Genes are given as human symbols even where the study used another organism, and not in the table's order.

Genes (18): IZUMO3, C8orf34, NEGR1, SLC10A7, DNAH5, ADAMTS10, COL6A1, SAMD5, ZFR, NT5E, COL11A1, FANCL, AQP4, NRXN1, TBX18, OLFM4, SASH1, GPR149
Column: 41598_2022_16488_MOESM2_ESM.docx-0-Unnamed_3
Caption: Puerto Ricans or P value of < 10–5 in the trans-ethnic meta-analysis (Supplementary Table **S1**)  Supplementary Information 2

Genes (9): GLCCI1, SPATS2L, COL22A1, CRHR2, ARG1, ADH5, THRB, ADRB2, ADCY9
Column: 41598_2022_16488_MOESM2_ESM.docx-1-Unnamed_2
Caption: Puerto Ricans or P value of < 10–5 in the trans-ethnic meta-analysis (Supplementary Table **S1**)  Supplementary Information 2

Genes (18): CDH12, TRIM27, AQP4, TMED6, DDX54, PCDH18, SLC10A7, COL6A1, EPAS1, GPAM, SUMF1, ENPP7, NKX6-1, IZUMO3, GPR149, NRXN1, VPS13A, DNAH5
Column: 41598_2022_Article_16488.nxml--Gene

Paper: PMC9307508
